Source: Rummagene, which extracts columns of genes from supplementary tables. Genes are given as human symbols even where the study used another organism, and not in the table's order.

Genes (20): ADM, C6orf47, CXCL8, CXCR4, DDIT4, DDX52, GALK1, MT1G, MT1X, MXI1, NOP16, PA2G4, PFAS, RGS2, SLC22A2, SLC25A16, SLC2A3, TAP2, TFRC, TNFRSF9
Column: 13046_2022_2366_MOESM2_ESM.csv--gene_name

Paper: PMC9107227
